Source: Rummagene, which extracts columns of genes from supplementary tables. Genes are given as human symbols even where the study used another organism, and not in the table's order.

Genes (7): CCL2 CYBB GAPDH ICAM1 S1PR1 S1PR2 S1PR3
Column: 28_630.nxml--Unnamed_0
Caption: on an Mx3000P (Agilent Technologies) using Power SYBR Green PCR Master Mix (Applied Biosystems). **Table 1**  List of PCR primersMouse and HumanS1P1S1P2S1P3MouseMCP-1VCAM-1F4/80NOX2β-actinHumanICAM-1GAPDH

Paper: PMC8219539
